Paper: PMC4906168
Source: Rummagene, which extracts columns of genes from supplementary tables. Genes are given as human symbols even where the study used another organism, and not in the table's order.

Column: ncomms11548-s2.xls-Sheet1-Supplementary_Data_1_List_of_229_survival_associated_alternative_splicing_events_in_the_TCGA_IDC_data
Caption: Supplementary Data 1List of 229 survival associated alternative splicing events in the TCGA IDC data. From column G, the table contains the log10 SURVIV P-values for each clinical subgroup. The positive or negative signs in front of the SURVIV P-values indicate the direction of the association. Positive signs indicate that higher exon inclusion levels are associated with better survival probabilities. Negative signs indicate that lower exon inclusion levels are associated with better survival probabilities
Genes (224): ABHD14B, ABI1, ACACA, ACADM, ACIN1, ACSF2, ADAM9, AMACR, AMD1, ANKHD1, ANKRD10, ANKRD65, AOAH, AP1G2, APEX2, APOL1, ARHGEF7, ARL6, ASPH, ASTN2, ATL2, ATP6V1H, ATRIP, ATXN7L2, AURKA, AXIN2, B3GALNT1, BCL2L11, BMAL2, BTBD10, C1orf116, C6orf136, CAMSAP1, CCDC163, CCDC90B, CCNC, CCNI, CD300A, CD74, CDC20B, CDK5RAP2, CENPU, CEP295, CFAP20DC, CFI, CHIT1, CKLF, CLEC16A, CLIP1, CLN3, CNNM3, CNOT8, COA8, COL13A1, CPA6, CR2, CRCP, CREM, CSTPP1, CTNND1, CUTC, DCD, DCLRE1C, DGLUCY, DHCR24, DHX30, DHX58, DMD, DMKN, DNAAF11, DNM1L, ELOVL1, ENTPD6, ERC1, ERP29, FAM168A, FAM193B, FAM204A, FBXW11, FCN3, FDFT1, FHAD1, FNIP1, G3BP2, GEMIN8, GIT2, GLRA3, GNLY, GORAB, GPX8, GSE1, HNRNPR, IKZF1, IL17RC, IQGAP2, ITM2A, KCTD20, KIAA1217, KIF9, KIN, KLHL2, LARGE1, LARP4, LETMD1, LRRC15, MAOB, MAP3K4, MAP4, MAPKAP1, MARCHF2, MARCHF7, MARK3, MAZ, MBOAT7, MBTD1, MEF2D, MFF, MON2, MOSPD1, MTERF1, MXD4, NDRG2, NELL1, NIP7, NME7, NRL, NSUN4, NUDT7, NVL, OARD1, ODF2, OFD1, P2RY10, PACRGL, PBRM1, PCBP4, PCCA, PEX2, PFDN1, PGAP2, PIGX, PINX1, PMM2, POLDIP3, PPIF, PRPF38B, PTBP3, PTER, PUS10, RABEPK, RAD17, RBBP6, RBCK1, RBIS, RHNO1, RNASE1, RNASE4, RNF135, RPN2, RTN3, RWDD2B, SCMH1, SEMA4D, SEMA4F, SEMA6D, SERPINA1, SETD4, SHOC2, SLBP, SLC2A11, SLC2A4RG, SLC38A1, SLX1A, SP100, SPIDR, SRPRA, SRSF6, ST6GALNAC6, STAT5A, STAT6, STX3, SUPT20H, SYNRG, TANGO2, TBC1D1, TBC1D25, TCF7L2, TEX264, TFDP1, THAP9, TIMM8B, TLR5, TMED3, TMEM267, TMPO, TNFRSF12A, TOM1L1, TP53I11, TP63, TRIM33, TSG101, TSN, TSPAN14, TTC12, TULP3, TYW1, U2AF1, UBE2V1, UPP1, VPS41, VSIG4, WARS1, ZBTB17, ZCCHC7, ZCWPW1, ZDHHC20, ZFP64, ZFP69B, ZFYVE19, ZNF207, ZNF34, ZNF561, ZNF638, ZNG1E

Column: ncomms11548-s5.xls-GBM-Unnamed_5
Caption: Supplementary Data 4Full lists of survival associated alternative splicing events at nominal P-value cutoff of 0.01 for six cancer types
Genes (82): ACTN1, ACYP1, ADORA1, ADPRS, ARMCX4, AURKA, B4GALT4, BLCAP, CADPS, CCT7, CD58, CENPS-CORT, CEP57, CETP, CFAP298, CHI3L2, CIZ1, CLNS1A, CMPK1, COL6A3, COPE, COPS7B, COPZ1, DCUN1D4, DDHD1, DNAJC6, DSN1, DTNA, ERP29, FAAP20, GATD3, GOLM2, HACL1, LARP1B, LTBP4, MAPKAP1, METTL1, MIER1, MRPL48, MYO9A, NAP1L1, NCOA1, NID2, NOTCH4, NOX4, NPRL3, NSD2, NSMF, OCIAD1, PAM, PARP12, PDLIM4, PLD3, PLEKHA1, PLEKHA6, PLSCR1, PLTP, PMF1, POLR2D, PRDM5, RAB29, RPL39L, RPLP1, SERPINA1, SMAD1, SMIM7, SORBS2, SP110, SPATA6L, SULF1, SUN1, TMBIM4, TMEM108, TMEM184B, TTC12, UBAC1, UBR3, VAPB, YY1AP1, ZMYM2, ZNF138, ZNF83

Column: ncomms11548-s5.xls-IDC-Unnamed_5
Caption: Supplementary Data 4Full lists of survival associated alternative splicing events at nominal P-value cutoff of 0.01 for six cancer types
Genes (151): ABI1, ACADM, ACTG2, ADAM9, ADTRP, AK2, ANKHD1, AOAH, APMAP, APP, ARB2A, ARL6, ASTN2, ATP6V1H, ATRIP, BCL2L11, BCL2L13, BRD1, C6orf136, CAB39L, CAMSAP1, CAPN3, CCAR1, CCDC14, CCDC90B, CCNI, CCNL2, CD74, CDK5RAP2, CENPI, CEP295, CEP41, CHMP2B, CMPK1, CREBBP, CSDE1, CSNK2A1, CTSB, CUTC, CUX1, CYRIB, DAP3, DCAF17, DCUN1D4, DDR1, DHCR24, DHX30, DROSHA, EPB41L2, FBXL5, FBXW11, FDFT1, FEZ2, FNIP1, FRA10AC1, FUT8, GIT2, GLS2, GPX8, HR, ING4, INPP5K, IQGAP2, KIAA1217, KIF21B, KIFAP3, KMT5B, KMT5C, LGMN, MAPK10, MAPKAP1, MARK2, MARK4, MAZ, MBNL2, MED20, MOB4, MR1, MSMO1, MTMR14, NAA25, NCOA4, NDUFA3, NVL, OARD1, ODF2, OFD1, PACRGL, PARD3, PCBP4, PFDN1, PGAP2, PIP5K1A, PNPLA8, POLR2B, PPA2, PPIA, PPP6C, PPP6R3, PTBP3, PUS10, PXYLP1, RAD17, RALGAPA2, RCHY1, RNASE4, RNF135, RPS6KC1, RSRC1, SCUBE2, SERPINH1, SLC2A11, SLC37A4, SLC38A1, SLC39A6, SLC66A3, SLX1B, SP100, SP140, ST6GALNAC6, STAG1, STAMBP, STAT5A, SUPT20H, TDRD1, TEDC1, TFDP1, TIMM8B, TLR5, TMED3, TMEM183A, TMEM260, TMEM40, TNFRSF12A, TOM1L1, TRIQK, TSPAN14, TTC3, U2AF1, UBE2V1, VAMP7, VMP1, WARS1, YIPF6, ZBTB17, ZFAND1, ZNF207, ZNF638, ZNF655, ZRANB2, ZSCAN30

Column: ncomms11548-s5.xls-KIRC-Unnamed_5
Caption: Supplementary Data 4Full lists of survival associated alternative splicing events at nominal P-value cutoff of 0.01 for six cancer types
Genes (947): AASDH, ABCC1, ABHD16A, ABHD18, ABI2, ABI3BP, ABLIM1, ACAA1, ACADM, ACAT1, ACBD5, ACE, ACIN1, ACMSD, ACOT9, ACOX1, ACTN1, ADAM15, ADAM8, ADCY3, ADD1, ADD3, ADGRL2, AFDN, AGPAT4, AGTRAP, AKAP13, AKIRIN1, AKR1A1, ALCAM, ALDH3A2, ALG5, ALOX5, AMD1, AMPD2, ANAPC11, ANAPC5, ANKLE2, ANKMY1, ANKRD10, ANKRD6, ANO10, ANXA11, ANXA13, ANXA7, AP2A1, AP2B1, AP2M1, APBB3, APLP2, APOL1, ARAP1, ARHGEF28, ARHGEF9, ARID1B, ARL6, ARMC8, ARNT, ARSJ, ARVCF, ASB13, ASCC2, ASL, ASXL1, ATAD1, ATF2, ATG5, ATP2A3, ATP2B4, ATP2C1, ATP5MF, ATP7B, ATXN2, ATXN3, B3GALNT1, BABAM2, BAG4, BAG6, BBS1, BCAP29, BCAS3, BCAS4, BCL2L11, BCL2L13, BIN1, BKGD, BLNK, BLOC1S5, BLTP1, BMP1, BMPR2, BNIP2, BOD1, BPGM, BPNT1, BPTF, BRD1, BRD8, BSG, BSPRY, BTBD3, BTN2A1, BUD23, CA12, CABIN1, CACNA1C, CADM1, CADPS2, CALCRL, CALU, CAMK2G, CAMSAP1, CAPN3, CARD8, CASP8, CC2D2A, CCDC14, CCDC186, CCDC47, CCDC50, CCDC88B, CCDC91, CCNB1IP1, CCNH, CCNL2, CCT4, CD1C, CD46, CD47, CD59, CDC14B, CDC42SE1, CDC42SE2, CDC50A, CDHR5, CDK2, CDK20, CDKAL1, CEACAM1, CELF1, CEMIP2, CEP57, CEP70, CEP83, CERKL, CFAP20DC, CFAP68, CGREF1, CHID1, CHURC1-FNTB, CIMAP3, CKLF, CLCC1, CLEC18B, CLEC2D, CLIP2, CLSTN1, CLTB, CMAS, CMTM7, CNEP1R1, CNIH4, CNNM3, CNOT8, COASY, COBL, COBLL1, COL16A1, COMMD9, COPE, COPS4, COPS8, COX20, CPEB2, CPNE1, CPNE5, CRAT, CRELD1, CREM, CRTC1, CRYZ, CS, CSAD, CSNK1A1, CSPP1, CSTPP1, CTBP1, CTDSPL, CTNND1, CTSB, CYB5R5, CYBC1, CYFIP2, CYP3A5, CYP4A22, CYRIB, DARS1, DCTD, DCUN1D4, DDB2, DDR1, DDX46, DECR1, DEDD, DENND4C, DHX34, DHX9, DIAPH1, DLD, DLG1, DLST, DMRT2, DMTN, DMXL1, DNAI4, DNAJC10, DNAJC11, DNAJC2, DNASE1L3, DNASE2, DNM1L, DOCK9, DSN1, DTNBP1, DUSP6, DYNC1I2, DZIP1L, ECT2, EDN2, EEF1D, EGFLAM, EI24, EIF2AK1, EIF3E, EIF3L, EIF4G1, EIF4G2, EIF4G3, EIF5, EIF6, ELN, EMC10, EMCN, EMSY, ENAH, ENGASE, ENO3, ENOSF1, ENPP2, ENTPD5, EPB41, EPB41L1, EPB41L2, EPB41L3, EPC1, EPN2, ERAP2, ERBIN, ERCC1, ESM1, ESYT2, EVA1A, EVA1C, EXD2, EXO5, EXOC1, EXOC3L1, EXOC7, FAAP20, FAM114A2, FAM120A, FAM13A, FAM13B, FAM168A, FANCA, FBXL5, FBXO21, FBXW11, FCHSD1, FCN3, FEZ2, FGFR1, FGFR1OP2, FHOD3, FKBP10, FKBP9, FLNA, FLNB, FMNL2, FMO1, FN1, FOXK2, FUS, FUT6, FUZ, FXR1, FYRD1, GAB1, GALNT14, GALT, GBA1, GGACT, GIGYF2, GIT2, GK5, GLG1, GLUL, GLYCTK, GLYR1, GMPR2, GNAS, GNLY, GNPAT, GOLGA4, GOLIM4, GOLPH3L, GORAB, GORASP1, GPBP1, GPR137, GPR160, GPRASP3, GRB10, GSDMB, GSN, GSTM3, GTF2A1, GTF2H1, GTF2H3, GTF2I, GUCY1A1, GUK1, GUSB, GZMB, H2AZ2, HACL1, HADH, HADHB, HAGH, HAPLN3, HARS1, HAUS2, HAUS4, HAUS7, HDAC10, HDAC7, HEG1, HELQ, HERPUD1, HHAT, HIKESHI, HIVEP1, HLA-F, HLA-G, HMGN1, HNRNPA2B1, HNRNPR, HP1BP3, HPN, HPS1, HSDL2, HYAL1, ICE2, ICMT, IDH3A, IDI1, IDNK, IDS, IFFO1, IFNAR2, IFNGR1, IFT122, IFT88, IGSF3, IL15RA, IL17RC, IL18, IL18BP, IL32, IL4R, IL6R, IL6ST, ILDR1, IMPA2, IMPDH1, INF2, INPP5K, INTS11, INTS3, IP6K2, IQSEC3, IRAG2, IRAK4, IRF3, ISOC2, ITGB1BP1, ITGB4, ITIH4, ITM2A, IWS1, JADE2, JAG2, KANSL1, KAT7, KCNH6, KCNJ3, KCNMA1, KDM5B, KHK, KIAA1191, KIAA1217, KIF12, KIF13A, KIF21A, KIFC3, KITLG, KLF8, KLHL20, KLHL42, KLRD1, KMT2E, KRABD4, KRAS, LAMTOR3, LAS1L, LDAF1, LDAH, LDHA, LGALS8, LIMCH1, LMBR1, LMO7, LNX1, LONP2, LPXN, LRCH3, LRRC23, LRRC28, LRRC75B, LRRFIP1, LRRFIP2, LTA4H, LTAP1, LUC7L, LUC7L3, LYPLAL1, MACF1, MAGI1, MAGIX, MAN1B1, MAN2C1, MAOB, MAP2, MAP2K3, MAP7, MAPK10, MAPK3, MAPT, MARF1, MARK2, MARK3, MATR3, MBNL2, MCAM, MCCC1, MDC1, MDM2, ME3, MECP2, MED15, MEGF6, MEIS1, METTL26, MFF, MFN2, MFSD12, MFSD8, MGRN1, MGST1, MIA2, MICAL3, MICALL2, MICU1, MMS19, MOCS1, MON2, MORF4L1, MORF4L2, MORN4, MOSPD1, MPHOSPH8, MPI, MPND, MPP1, MPZL3, MRPL32, MRPL55, MRRF, MSMO1, MTHFD2L, MTMR11, MTR, MTSS1, MUC1, MX1, MXD3, MXD4, MXI1, MYH11, MYL9, MYLK, MYNN, MYO5A, MYO6, MYOF, NAA16, NADSYN1, NAE1, NAP1L1, NAP1L4, NASP, NCEH1, NCOA2, NCOA4, NCOR1, NCOR2, NDRG2, NDRG3, NDUFAF5, NDUFAF7, NDUFS1, NDUFS2, NEK1, NEK11, NEK6, NEMF, NEO1, NF1, NFASC, NFAT5, NFIX, NFU1, NIPA2, NIT2, NKAPD1, NKIRAS2, NLRX1, NMT2, NOP56, NOSTRIN, NPEPL1, NPR1, NR1H3, NRBP2, NRSN2, NSRP1, NUDT2, NUMB, OBSL1, ODF2L, OGFOD3, OGT, OPTN, OSBPL10, OSBPL8, OSBPL9, P4HA1, PACRGL, PALM2AKAP2, PAM, PAN3, PANK1, PAPSS2, PATZ1, PAX2, PBX1, PCBP2, PCCA, PCK2, PCM1, PCNP, PDE2A, PDE9A, PDGFA, PDLIM5, PDLIM7, PDPR, PDZD2, PEX1, PEX19, PEX2, PGF, PGPEP1, PHC3, PHF3, PHF6, PHF8, PHLDB1, PHYKPL, PIEZO1, PIGT, PKIG, PKP4, PLA2G6, PLCH2, PLD3, PLEKHA1, PLEKHM1, PLOD1, PLOD2, PLPP1, PML, PMS2, PNPLA8, PODXL, POGK, POLB, POLL, POLR2B, PORCN, PPA2, PPARA, PPFIBP1, PPIP5K2, PPP1R21, PPP2R2D, PPP3CC, PPP4R3B, PPP6C, PPT1, PRCP, PRDM5, PRDX5, PREB, PRKAB2, PRKRIP1, PRORP, PROSER1, PRPF3, PRPF40A, PRSS16, PRUNE1, PSMA6, PSMD6, PTBP3, PTK2, PTPA, PTPN3, PTPRB, PTPRD, PTPRF, PTPRK, PUM1, PUS10, PYCR1, QTMAN, RAB11FIP2, RAB29, RAB5C, RABGAP1L, RAD17, RAD52, RALGAPA1, RAPGEF1, RAPH1, RASGRP1, RASGRP3, RASSF6, RBFA, RBM23, RBM3, RBM39, RBM5, RBMS2, RBMXL1, RBSN, RCBTB2, RCHY1, RCN2, RCOR3, RCSD1, RGL1, RIT1, RMND5B, RNF121, RNF135, RNF14, RNF185, RNF213, RNF41, RNH1, RPAIN, RPH3AL, RPL7L1, RPP14, RPS24, RPS6KC1, RRAGB, RSL1D1, RSU1, RUFY2, RWDD1, RXRB, SAMD9L, SAXO6, SCAF8, SCFD1, SCMH1, SCNN1D, SCP2, SDCCAG8, SEC31A, SELENOP, SEMA5B, SEMA6A, SERP2, SERPINA3, SERPINB6, SF3B1, SGCB, SGK2, SH2D3A, SH3BP2, SH3D19, SH3YL1, SHARPIN, SIDT2, SIK3, SLAMF7, SLC11A1, SLC12A2, SLC13A3, SLC15A3, SLC16A4, SLC17A3, SLC17A4, SLC22A11, SLC22A12, SLC22A17, SLC27A2, SLC28A1, SLC29A1, SLC2A11, SLC2A2, SLC30A5, SLC35F6, SLC44A3, SLC47A1, SLC66A2, SLC66A3, SLCO2A1, SLK, SLMAP, SLTM, SMAD2, SMAD5, SMG7, SMIM11, SNAP47, SNRPA1, SNRPN, SON, SORBS1, SORBS2, SP100, SPAG9, SPARCL1, SPATA6, SPIDR, SPIN1, SPOP, SPP1, SPRY4, SPTAN1, SREBF1, SRP72, SRSF11, SRSF2, SRSF6, SRSF7, SS18, SSBP3, ST3GAL4, ST3GAL6, ST6GALNAC6, ST7, STAG2, STARD3NL, STAT1, STAU2, STIM2, STK32B, STK38L, STX3, SUGCT, SUGT1, SUMF1, SUN1, SUN2, SYNE1, SYNJ1, SZRD1, TACC1, TACC2, TASP1, TATDN2, TBC1D1, TBC1D14, TBC1D15, TBPL1, TCEA2, TCF20, TCF7L2, TCP11L1, TCTN1, TET2, TFAM, TFCP2, TGFBI, THAP6, THEMIS2, THNSL2, TIAL1, TIMM17B, TIMM8B, TKT, TMED3, TMEM135, TMEM139, TMEM143, TMEM184B, TMEM218, TMEM63B, TMEM64, TMEM87A, TMPO, TNFRSF12A, TNFSF13, TNIK, TNRC6C, TNS1, TOM1L1, TOM1L2, TP53BP2, TP53I11, TPCN1, TPGS2, TPM1, TPM3, TPT1, TRA2A, TRA2B, TRAF3IP2, TRIM22, TRIM26, TRIM6, TRIQK, TRMO, TRMT10B, TRMT11, TRMT2B, TRPC4AP, TRPM3, TRPT1, TRRAP, TSLIG1, TSPO, TTC7A, TULP3, UBA5, UBE2D3, UBE2F, UBE2J2, UBE2V1, UBE3B, UBR4, UCHL5, UEVLD, UGT2A3, UGT3A1, UNC5B, UPF3B, UQCRB, USH1C, USO1, USP21, USP33, USP4, USP54, USP7, VAPB, VAV3, VCAM1, VEGFA, VEPH1, VGLL4, VKORC1, VLDLR, VMP1, VPS41, WASHC2A, WASHC3, WBP1, WBP2, WDFY3, WDR73, WDR90, XPNPEP1, XPR1, XRCC6, XRN1, XYLT2, YAP1, YBX3, YME1L1, YWHAZ, ZCCHC10, ZCCHC7, ZDHHC13, ZDHHC16, ZDHHC4, ZFAND6, ZFYVE19, ZFYVE9, ZKSCAN8, ZNF142, ZNF146, ZNF160, ZNF195, ZNF3, ZNF33B, ZNF34, ZNF384, ZNF410, ZNF568, ZNF570, ZNF585A, ZNF615, ZNF655, ZNF706, ZNF711, ZNF786, ZNF83, ZNF875, ZNF90, ZNHIT1, ZSCAN32

Column: ncomms11548-s5.xls-LGG-Unnamed_5
Caption: Supplementary Data 4Full lists of survival associated alternative splicing events at nominal P-value cutoff of 0.01 for six cancer types
Genes (889): ABCA2, ABCA8, ABCB6, ABHD16A, ABI1, ABI2, ABLIM1, ACAD10, ACAN, ACIN1, ACOT9, ACOX1, ACTN1, ADAM15, ADAM22, ADGRB2, ADGRL3, AFAP1, AFAP1L2, AGFG1, AIFM1, AK2, AKIP1, ALDH1L1, AMPD2, AMZ2, ANGPT2, ANK1, ANK2, ANKHD1, ANKRD10, ANKRD13A, ANKS3, ANXA2, ANXA7, AP1AR, AP1B1, AP1S2, AP2A1, AP2B1, APP, ARAP1, ARFGAP1, ARFGAP2, ARHGAP17, ARHGAP21, ARHGAP23, ARHGAP39, ARHGAP9, ARHGEF10, ARHGEF10L, ARHGEF40, ARHGEF7, ARMC10, ARPP21, ARSJ, ARVCF, ASAP2, ASIC4, ASPH, ATAT1, ATF2, ATG13, ATG16L1, ATG4B, ATG9A, ATP11C, ATP13A3, ATP2B2, ATP2B4, ATP5PD, ATP6V1H, ATP9B, ATPAF2, ATXN2, ATXN7, B4GALT4, BAALC, BAG6, BCLAF1, BDP1, BEST3, BID, BIN1, BIRC5, BMAL1, BPHL, BPTF, BRD2, BRD8, BRSK2, BTBD1, BTBD3, BTG3, BTN2A2, C2, C2CD5, C2orf76, CACNA1C, CACNA1D, CACNA1G, CADM1, CADM2, CADPS, CALCRL, CALD1, CAMK2D, CAMK2G, CAMKK2, CAMTA2, CAPRIN2, CARD8, CARF, CARM1, CARMIL3, CASP3, CASP8, CAV2, CCAR1, CCDC136, CCDC88A, CCM2, CCNDBP1, CCT6A, CD44, CD46, CDC42, CDH11, CDK1, CDK11A, CDKL3, CENPT, CERS5, CERS6, CFAP298, CFI, CHD3, CHEK1, CHFR, CHGA, CHI3L1, CHMP7, CHN1, CIAO2A, CIB2, CITED1, CIZ1, CLASP1, CLCN6, CLEC18B, CLIP1, CLIP2, CLK1, CLK4, CLNS1A, CLSTN1, CLTA, CLTB, CNKSR2, CNNM2, CNTFR, COP1, COPS4, COPS8, COPZ1, COX20, CPEB2, CPNE1, CPPED1, CREBZF, CRELD1, CREM, CRLS1, CRTC2, CRYZ, CRYZL1, CS, CSNK1D, CSNK1G3, CSTF2, CSTPP1, CTNNB1, CTNNBIP1, CTNND1, CTNND2, CTSB, CTU2, CUL3, CUX1, CYBC1, CYFIP2, DBI, DBN1, DCN, DCTN1, DCTN2, DCTN4, DDHD1, DDR1, DENND2A, DGKG, DGKZ, DHRS4L2, DLG1, DLG3, DLG4, DMPK, DMXL2, DNAJC10, DNAJC25, DNAJC27, DNM1L, DNM2, DNMT1, DOCK10, DOCK4, DOP1A, DPF2, DTNB, DTNBP1, DTX3, DTYMK, E2F6, ECHDC1, EEF1AKMT1, EEF1AKMT2, EEF1D, EHBP1, EI24, EIF4A2, EIF4G2, EIF4H, EIF5, ELMO2, ELN, ELOC, ELP2, ELP3, ELP6, EMC8, ENTPD6, EPB41L1, EPB41L2, EPB41L3, EPN2, EPS15L1, ERGIC3, ERI3, ERP29, ETNPPL, ETV1, EVA1C, EVI5, EVI5L, EXOC7, EXOSC3, EYA3, FAIM, FAM107A, FAM120A, FAM131A, FAM13B, FAM168A, FAM3A, FAM47E, FAM86B1, FANCA, FASTK, FBXO25, FBXW11, FCHSD2, FES, FEZ2, FGF1, FGFR1, FHL3, FIP1L1, FKBP1B, FKBP7, FLAD1, FLNB, FLNC, FMN2, FMNL1, FMNL2, FMR1, FNIP1, FOXN3, FOXRED1, FRYL, G3BP2, GABBR1, GADD45A, GALE, GASK1A, GATAD2A, GATD1, GATD3, GGT5, GIT2, GLRA3, GLT8D1, GLUL, GLYR1, GMPR2, GOLGA2, GOLGA4, GOPC, GORAB, GPBP1, GPHN, GPM6B, GPR137, GPR155, GRAMD1A, GSE1, GSTK1, GTF2I, GTF3A, GTF3C2, GTF3C5, GUK1, GYG1, HAUS4, HAUS7, HDAC7, HERC6, HFM1, HIRA, HIVEP3, HLA-A, HM13, HMBS, HMGA1, HMGN1, HNRNPA2B1, HNRNPD, HNRNPK, HNRNPM, HNRNPR, HOMER3, HOPX, HP1BP3, HPS5, HSPH1, IDH3B, IDS, IFNGR2, IFT38, IFT46, IGSF3, ILK, IMMP1L, INTS3, IP6K2, IQSEC2, IRAG1, IRAK4, IST1, JAKMIP2, JKAMP, KALRN, KANK1, KANSL1, KANSL1L, KANSL3, KCNJ3, KCTD20, KDM5B, KHDRBS3, KIAA1217, KIDINS220, KIF21A, KIF21B, KIF2A, KIF3A, KIFC3, KLC1, KLHDC8A, KMT2E, KRABD5, KTN1, KYAT3, L3MBTL2, LAMTOR1, LARS1, LAS1L, LDAF1, LETMD1, LGMN, LILRA2, LITAF, LMAN2L, LMO3, LONRF1, LRCH3, LRR1, LRRC20, LRRC27, LRRC28, LRRC36, LRRC75B, LRRFIP2, LSM14A, LTAP1, MACF1, MADD, MAEA, MAGED1, MAGI1, MAGI2, MAGI3, MAGOH, MAN2C1, MAOB, MAP2, MAP4, MAP4K4, MAPK3, MAPT, MARK3, MARK4, MATCAP2, MATR3, MAVS, MBD1, MBP, MCAT, MDM4, MEAF6, MED15, MED23, MEF2C, MEGF6, MEIS1, MEIS3, MELK, MEMO1, METTL1, METTL26, MFF, MFSD1, MGST1, MIA2, MIB2, MIER1, MINK1, MLIP, MLST8, MLX, MMD2, MOB4, MOCS1, MON1B, MORF4L2, MPDZ, MPHOSPH8, MPRIP, MPST, MPZL1, MRNIP, MRO, MRPL55, MTCL1, MTSS1, MTX3, MX1, MXD3, MXRA7, MYH14, MYL9, MYO5A, MYO5B, NAB1, NAP1L1, NAP1L4, NAV1, NAV2, NCAM1, NCKAP1, NCOR2, NDRG2, NDUFV3, NECAB3, NEK1, NEXN, NFASC, NFE2L1, NFIB, NIPA2, NIPSNAP2, NIPSNAP3B, NME6, NNAT, NOX4, NPL, NPM1, NPNT, NRCAM, NRG2, NRP1, NRXN1, NRXN2, NRXN3, NSMF, NT5DC2, NT5E, NTM, NTNG1, NUBP2, NUP54, NXN, OCIAD1, OCIAD2, OCRL, ODF2L, OFD1, OGDH, OGG1, ORAI2, ORC3, OSBPL6, OXR1, P4HA1, PAAF1, PACSIN2, PAK1, PAK4, PALLD, PALM, PALM2AKAP2, PAM, PAPOLA, PARP6, PARVG, PATL1, PATZ1, PCBP2, PCBP3, PCBP4, PCDH15, PCM1, PCMTD1, PDLIM7, PDZD4, PEX5L, PHF21B, PHLDB1, PHYKPL, PICALM, PID1, PIGF, PIGX, PIP5K1C, PITPNC1, PITPNM2, PKM, PKP4, PLA2G5, PLA2G6, PLAT, PLCH1, PLEKHA5, PLEKHB1, PLOD2, PLSCR1, PLTP, PLXNB3, POC1A, POLDIP3, POLR3H, POMGNT2, POMT1, PORCN, POSTN, PPFIA1, PPFIBP1, PPFIBP2, PPHLN1, PPIA, PPP1R9A, PPP2R2D, PPP3CA, PPT1, PQBP1, PRCP, PRKAR1A, PRKRIP1, PROM1, PRR5L, PRRC2C, PRUNE1, PSAT1, PSMA4, PSMA6, PSMB7, PSMG1, PTBP2, PTK2, PTK2B, PTPN12, PTPRA, PTPRF, PTPRK, PTPRZ1, PTS, PUF60, PUM2, PUS10, PUSL1, PVR, PYCR1, QDPR, R3HDM1, R3HDM2, RAB1A, RAB28, RAB5A, RABGEF1, RACGAP1, RACK1, RAD51AP1, RAD51D, RAI14, RAP1GDS1, RAPGEF1, RAPGEF4, RAPH1, RBFOX2, RBM10, RBM27, RBM39, RBMXL1, RBSN, REEP4, REPS1, RETREG2, RETSAT, RFFL, RGR, RGS6, RHBDD2, RHNO1, RHOC, RIF1, RMDN1, RMND5B, RNF13, RNF135, RNF19A, RNH1, ROBO2, RPAIN, RPL10, RPL24, RPL7L1, RPLP1, RPN2, RPS24, RPS6KA3, RPS6KB2, RPS9, RRAGB, RTKN, RTN4, RUBCN, RUFY3, RWDD1, SAMD4A, SAR1A, SARAF, SATB1, SAXO6, SCAMP5, SCARB1, SCMH1, SCOC, SCP2, SCRIB, SEC11A, SEC22C, SEC31A, SERP2, SGCE, SGO1, SH3BGRL, SH3D19, SH3GLB2, SH3PXD2A, SHF, SIGLEC1, SIGLEC8, SKA2, SLAIN1, SLC11A1, SLC12A4, SLC15A2, SLC16A4, SLC22A17, SLC25A14, SLC25A36, SLC25A39, SLC2A4RG, SLC30A6, SLC37A4, SLC38A6, SLC39A12, SLC4A4, SLC66A3, SLC8A1, SLTM, SLU7, SMAP1, SMARCA4, SMARCC2, SMARCD1, SMARCE1, SMG7, SMIM11, SMIM7, SMPD4, SMS, SMYD2, SNRPA1, SNX7, SOD2, SORBS1, SORBS2, SP100, SPARCL1, SPATA20, SPATA6, SPP1, SRP14, SRPK2, SRRM1, SRSF2, SS18L1, SSBP4, ST3GAL3, ST6GALNAC4, ST7, ST7L, STAG2, STAT5A, STEAP3, STK40, STOX2, STX16, STX3, SUCO, SUMF2, SUN2, SUPT20H, SUPV3L1, SWAP70, SYNE1, SYNGAP1, SYNJ1, SYNRG, SYT7, SYTL2, SYTL4, TACC2, TARS3, TBC1D15, TBC1D25, TBC1D9B, TCF12, TCF20, TCP1, TENM3, TERF1, TF, TFDP1, TGFB2, THNSL2, THRB, TIA1, TINF2, TJAP1, TJP2, TM7SF2, TMED3, TMED5, TMEM134, TMEM175, TMEM18, TMEM185A, TMEM230, TMEM25, TMEM255A, TMEM263, TMEM53, TMEM63B, TMPRSS5, TMUB2, TMX2, TNFRSF12A, TNFSF12, TNK2, TP53I3, TPD52L2, TPM1, TPM3, TRIM16, TRIM68, TRIP12, TRMT10B, TRPM3, TSC2, TSLIG3A, TSNAXIP1, TSPAN4, TTC23, TTC7A, TTLL7, TTLL9, TTYH1, TUBA1B, TUSC3, TWF1, TYW3, UBAP2L, UBE2D3, UBE2F, UBE2K, UBE2L3, UBTF, UEVLD, UGP2, UNC13B, UPF3A, UQCRH, USF2, USH1C, USP28, USP4, USP54, VAV2, VCAN, VMA22, VPS29, VPS35L, VPS39, VRK3, VTI1B, WARS1, WASF1, WASHC2C, WASHC3, WBP2, WDR45, WDR86, WDR90, WIPI2, WLS, WNK1, XAF1, XRRA1, YIF1B, YIPF1, YWHAZ, ZBBX, ZBTB35, ZBTB7B, ZCCHC7, ZDHHC15, ZEB1, ZFX, ZFYVE21, ZFYVE9, ZHX3, ZMYM2, ZMYND11, ZMYND8, ZNF207, ZNF222, ZNF248, ZNF331, ZNF410, ZNF585A, ZNF589, ZNF599, ZNF655, ZNF706, ZNF711, ZNF76, ZNF83

Column: ncomms11548-s5.xls-LUSC-Unnamed_5
Caption: Supplementary Data 4Full lists of survival associated alternative splicing events at nominal P-value cutoff of 0.01 for six cancer types
Genes (99): ABI1, ACADM, AGPAT3, ANK3, AP1G2, ARHGAP26, ATP2C1, ATP5PD, BRD8, C21orf58, CAPZB, CAV2, CCDC57, CCN6, CFAP276, CLEC2D, CNEP1R1, CNIH1, CSNK1D, CTNNA1, CTSB, CYTH4, DICER1, DOCK9, DPH7, DYSF, ECHDC2, EDIL3, EPN3, EZH2, FAM107B, FES, FEZ2, FGFR1, GAK, GPI, HERPUD1, HIVEP1, HM13, HP1BP3, HPS3, HTRA2, IMPA1, ITGB5, KAT5, KIFC3, KLHL2, LARP4, LENG8, MBNL1, METTL23, MPDZ, MRPL52, MSMB, MTHFD2L, MX1, MYH14, NAP1L1, NBPF9, NCSTN, NDRG2, NFIC, NFU1, NIPA2, NPNT, P4HA1, PCBP2, PCDH19, PFKFB4, PKIG, PLAG1, PRCC, PRMT3, PSORS1C1, RAD51, RBM47, SDR16C5, SF1, SMARCA4, SMPD4, SNCA, SPRYD7, STAT1, STX3, SUCO, TAF6, THAP6, TLR5, TNFSF10, TOP3B, TP63, TPRA1, TRIM68, TRMU, TSPAN4, UBA5, UBAP1, UPF3A, YY1AP1

Column: ncomms11548-s5.xls-OV-Unnamed_5
Caption: Supplementary Data 4Full lists of survival associated alternative splicing events at nominal P-value cutoff of 0.01 for six cancer types
Genes (131): AASDH, ABCB8, ACAD8, ACAT1, ACE, ACOT9, ACTR3, ADAMTS16, ADGRF1, ALDH5A1, ANGPTL4, ANK3, ANKRD10, APMAP, ARNT, ATF2, B3GALNT1, BCLAF1, BROX, BTBD3, C2, CADPS2, CBFA2T2, CCDC112, CCND3, CDC42SE2, CFAP95, CLASP1, COPS7B, CYP20A1, CYRIB, CZIB, DAB1, DARS1, DLEC1, DLGAP5, DPH5, DRAM2, DST, DUSP19, EIF3F, ENTR1, EXD2, EXO1, FANK1, FIP1L1, FLNA, FPGS, FRMD8, GDI2, GOLGB1, GOLIM4, GPALPP1, GRPEL2, GSTZ1, GXYLT1, GYPC, HNRNPR, IDS, IGLL5, IL10RA, IMPA1, IP6K2, IQCE, JPT1, KDM4B, KYNU, LLGL2, MAOB, MAP2, MAP3K7, MATN4, MDH1, MEI1, METAP1, MIB2, MOCS1, MUC4, MYL6, NCOA4, NFATC2, NMRK1, NUP35, NUP54, OFD1, PARD3B, PDCD10, PDK1, PGAP2, PLOD2, PPP1R12A, PPP2R5C, PRIMPOL, PRKAR2A, PRORP, PRUNE1, PTPRA, PUS1, R3HDM1, R3HDM2, RAD23A, RAD51, RBFOX1, RBM11, RBM18, RDX, REPIN1, RFESD, RIBC1, RLIG1, RNF10, RNF32, RXYLT1, SCMH1, SERPINA1, SLC47A2, SLC66A2, ST3GAL6, STAU1, THRB, TLE4, TMEM209, TMEM260, TNFSF12, TNFSF13, TP53, TRRAP, TSGA10, TTC8, VLDLR, ZNF706

Column: ncomms11548-s3.xls-Sheet1-Supplementary_Data_2_List_of_6_splicing_factors_whose_gene_expression_levels_are_significantly_associated_with_IDC_patient_survival
Caption: Supplementary Data 2List of 6 splicing factors whose gene expression levels are significantly associated with IDC patient survival. In the enrichment analysis, all other alternatively spliced exons from genes containing survival associated alternative splicing events were used as the background control, so that the background exons and the survival associated exons were from the same set of genes and did not have systematic differences in overall gene expression levels and RNA-seq coverage
Genes (6): HNRNPH1, SREK1, SRSF1, SRSF10, SRSF3, TRA2B

Column: ncomms11548.nxml--Gene_symbol
Caption: as intracellular signalling, apoptosis, oxidative stress and response to DNA damage (Supplementary Fig. 1). **Table 1**  A selected list of exon-skipping events associated with IDC patient survivalATRIPBCL2L11CD74PCBP4RAD17TLR5
Genes (6): ATRIP, BCL2L11, CD74, PCBP4, RAD17, TLR5
